Gene lists read by software from the paper's tables and supplementary files (Rummagene). Names were converted to human gene symbols, whatever the organism studied; row order is not kept.

Genes (22): FECH FTL G6PD GCLC GCLM GSR GSS GSTM2 GSTM3 HMOX1 ME1 NQO1 OSGIN1 PGD PRDX1 RXRA SPP1 SRXN1 TALDO1 TKT TXN TXNRD1
Column: 00917-2023.nxml-TABLE_5-Unnamed_0

Paper: PMC10926007
